Paper: PMC10227203
Gene lists read by software from the paper's tables and supplementary files (Rummagene). Names were converted to human gene symbols, whatever the organism studied; row order is not kept.

Column: mmc1.pdf-6-JUN; mmc2.pdf-17-JUN
Caption: cell populations in IgG4-RD (Figure 1 A). Demographics of the patients are provided in **Table S1**  Document S1. Tables S1–S3 and Figures S1–S4
Genes (18): GZMH GZMA MZB1 BIRC5 PLEKHF2 KLRD1 NKG7 CIITA KLRF1 CXCL8 TNFRSF17 GNLY TXNDC5 SLAMF7 FCGR3A GZMB APOBEC3B KLRB1
